Gene lists read by software from the paper's tables and supplementary files (Rummagene). Names were converted to human gene symbols, whatever the organism studied; row order is not kept.

Genes (9): CD274, CD276, CD80, LGALS9, NT5E, PDCD1LG2, TNFRSF14, VSIR, VTCN1
Column: fonc-08-00269.nxml--High_expression_in_high-risk_group
Caption: portal was used to study protein expression of immune modulators in normal hepatocytes (Table **2**)  Estimated protein expression in normal hepatocytesB7-H4LGALS9B7-H3IDO-1HVEMFASLGLAG3TIGITTIM-3CD137VISTACD73CD80GITRPD-L2BTLACD27PD-L1CD28

Genes (8): BTLA, CD27, CD28, FASLG, IDO1, TIGIT, TNFRSF18, TNFRSF9
Column: fonc-08-00269.nxml--Low_expression_in_high-risk_group

Genes (18): BTLA, CD27, CD274, CD276, CD28, CD80, FASLG, IDO1, LAG3, LGALS9, NT5E, PDCD1LG2, TIGIT, TNFRSF14, TNFRSF18, TNFRSF9, VSIR, VTCN1
Column: fonc-08-00269.nxml--Immune_modulator

Paper: PMC6053505
